Source: Rummagene, which extracts columns of genes from supplementary tables. Genes are given as human symbols even where the study used another organism, and not in the table's order.

Genes (5): C2 C3 C4A C5 C6
Column: molecules-26-03192.nxml--Compounds
Caption: no difference was found between the absorption spectra of C1–C6 (see Figure 6 and **Table 1**)  Light absorption properties of C1–C6 in acetonitrileC1C2C3C4C5C6

Paper: PMC8199041
